Paper: PMC4947901
Source: Rummagene, which extracts columns of genes from supplementary tables. Genes are given as human symbols even where the study used another organism, and not in the table's order.

Column: srep29375.nxml--Subject
Caption: the etiology of the tested participant (in participants with hereditary or prenatally-acquired deafness; see **Table 1**)  Characteristics of the deaf participantsD1D2D3D4D5D6D7D8D9D10D11
Genes (6): ACKR2 CENPX DIO2 DIO3 MAB21L3 UBA7
